Paper: PMC9308330 (part 4 of 4)
Source: Rummagene, which extracts columns of genes from supplementary tables. Genes are given as human symbols even where the study used another organism, and not in the table's order.

Column: 40246_2022_399_MOESM3_ESM.xlsx-GO_6h-DOWN_GENES
Genes (243): ABHD16A, ABLIM3, ACE, ADA, ADH1B, ADH1C, ADIPOR1, ADIPOR2, ADISSP, ANKRD12, ANKRD46, ANOS1, APBB2, APCDD1, AQP1, ARHGAP18, ARHGAP28, ART1, ASB16, ASB4, ASS1, ATOSA, ATP1B2, ATP2B4, AXIN2, BCL7A, BHLHE41, BST2, BTG2, C1QTNF9, CA4, CADM1, CARD10, CARM1, CCDC85A, CCSAP, CD34, CD38, CDC42EP4, CDCA7L, CEBPB, CEBPD, CECR2, CEP350, CEP85, CEP85L, CHTOP, CIART, CLCN1, CLK4, CNOT8, COXFA4L2, CPM, CREBRF, CSF3, CTDSP2, CTXN3, CXCL14, DAB2IP, DBP, DDIT4, DEPP1, DIXDC1, DTNBP1, DUSP1, DUSP10, DYRK1B, DYRK2, E2F8, EFHD1, ELF2, ENTREP1, ERF, FAM107A, FAM13C, FAM162B, FAM220A, FILIP1L, FLRT3, FOXO3, FSCN1, FZD4, FZD7, GAB1, GADD45G, GPIHBP1, H6PD, HDAC5, HDAC9, HES1, HIC1, HIF3A, HLA-DMA, HLA-DMB, HLA-E, HLF, HMGXB4, HOXA9, HSPA12B, HSPB3, IER5, IGF2, IL34, INMT, IRF2BP2, IRS1, ISLR, ITGA6, JCAD, KALRN, KBTBD13, KCNE4, KIF13A, KLF10, KLF13, KLF15, KLF9, KLHL33, KY, LBX1, LDAF1, LFNG, LGALSL, LGR5, LHFPL6, LIPT2, LIX1L, LMO1, LMOD1, LMOD2, LONRF1, LRP1B, LRRC32, LY6E, MACO1, MAF, MAGI1, MCF2L, MCL1, MED13L, MET, MID1IP1, MINK1, MMP28, MPP7, MRTFB, MTMR3, MTSS1, MVB12B, MXD4, NCOA3, NEO1, NEURL1B, NFKBIA, NR1D1, NR1D2, NR3C2, OSGIN1, OTUD1, PDK4, PDZRN3, PER1, PER2, PER3, PFKFB3, PGF, PHF3, PHKG1, PIK3IP1, PITX2, PITX3, PKP1, PLCL2, PLEKHF1, PPDPFL, PPL, PPP1R15A, PRKCQ, PRPH2, PRR16, PRRG1, PTGDR2, RBFOX2, RBL1, RBP7, RCSD1, REEP2, RGCC, RGMB, RHOB, RHOBTB1, RNASE1, RNF122, RNF150, SEC14L1, SELENOP, SEMA6D, SERPINA5, SESN1, SETBP1, SGMS1, SGPL1, SIX1, SLC12A2, SLC1A7, SLC25A25, SLC38A2, SLC6A1, SMC3, SMIM3, SNX21, SOX13, SPNS2, SPOP, STIMATE, TACC1, TBX15, TCF15, TEF, TENT5B, TENT5C, TESK2, TFEB, THRB, TIMP4, TLE1, TMEM106C, TMEM131L, TMEM204, TMEM88, TNFRSF21, TSC22D3, TSKU, TSPAN4, TXNIP, UBALD2, USF3, VSIG10, WBP1L, ZC3H6, ZDBF2, ZFP36, ZHX3

Column: 40246_2022_399_MOESM3_ESM.xlsx-GO_6h-Unnamed_18
Genes (244): ABHD16A, ABLIM3, ACE, ADA, ADH1B, ADH1C, ADIPOR1, ADIPOR2, ADISSP, ANKRD12, ANKRD46, ANOS1, APBB2, APCDD1, AQP1, ARHGAP18, ARHGAP28, ART1, ASB16, ASB4, ASS1, ATOSA, ATP1B2, ATP2B4, AXIN2, BCL7A, BHLHE41, BST2, BTG2, C1QTNF9, CA4, CADM1, CARD10, CARM1, CCDC85A, CCSAP, CD34, CD38, CDC42EP4, CDCA7L, CEBPB, CEBPD, CECR2, CEP350, CEP85, CEP85L, CHTOP, CIART, CLCN1, CLK4, CNOT8, COXFA4L2, CPM, CREBRF, CSF3, CTDSP2, CTXN3, CXCL14, DAB2IP, DBP, DDIT4, DEPP1, DIXDC1, DTNBP1, DUSP1, DUSP10, DYRK1B, DYRK2, E2F8, EFHD1, ELF2, ENTREP1, ERF, FAM107A, FAM13C, FAM162B, FAM220A, FILIP1L, FLRT3, FOXO3, FSCN1, FZD4, FZD7, GAB1, GADD45G, GPIHBP1, H6PD, HDAC5, HDAC9, HES1, HIC1, HIF3A, HLA-DMA, HLA-DMB, HLA-E, HLF, HMGXB4, HOXA9, HSPA12B, HSPB3, IER5, IGF2, IL34, INMT, IRF2BP2, IRS1, ISLR, ITGA6, JCAD, KALRN, KBTBD13, KCNE4, KIF13A, KLF10, KLF13, KLF15, KLF9, KLHL33, KY, LBX1, LDAF1, LFNG, LGALSL, LGR5, LHFPL6, LIPT2, LIX1L, LMO1, LMOD1, LMOD2, LONRF1, LRP1B, LRRC32, LY6E, MACO1, MAF, MAGI1, MCF2L, MCL1, MED13L, MET, MID1IP1, MINK1, MMP28, MPP7, MRTFB, MTMR3, MTSS1, MVB12B, MXD4, NCOA3, NEO1, NEURL1B, NFKBIA, NR1D1, NR1D2, NR3C2, OSGIN1, OTUD1, PDK4, PDZRN3, PER1, PER2, PER3, PFKFB3, PGF, PHF3, PHKG1, PIK3IP1, PITX2, PITX3, PKP1, PLCL2, PLEKHF1, PPDPFL, PPL, PPP1R15A, PRKCQ, PRPH2, PRR16, PRRG1, PTGDR2, RBFOX2, RBL1, RBP7, RCSD1, REEP2, RGCC, RGMB, RHOB, RHOBTB1, RNASE1, RNF122, RNF150, SEC14L1, SELENOP, SEMA6D, SERPINA5, SESN1, SETBP1, SGMS1, SGPL1, SIX1, SLC12A2, SLC1A7, SLC25A25, SLC38A2, SLC6A1, SMC3, SMIM10L3, SMIM3, SNX21, SOX13, SPNS2, SPOP, STIMATE, TACC1, TBX15, TCF15, TEF, TENT5B, TENT5C, TESK2, TFEB, THRB, TIMP4, TLE1, TMEM106C, TMEM131L, TMEM204, TMEM88, TNFRSF21, TSC22D3, TSKU, TSPAN4, TXNIP, UBALD2, USF3, VSIG10, WBP1L, ZC3H6, ZDBF2, ZFP36, ZHX3

Column: 40246_2022_399_MOESM3_ESM.xlsx-GO_genes_with_diff_TSS_usage-Genes_with_removed_alternative_promoter_200_bp_beyond_the_promoter_region_and_differential_TSS_usage; 40246_2022_399_MOESM3_ESM.xlsx-GO_genes_with_diff_TSS_usage-Unnamed_1
Genes (86): ANKRD9, ARVCF, ATXN7, BCAR3, BCL9, BHLHE40, BIN3, BRD2, C19orf12, CARD8, CDKN1C, CES2, CIITA, CNOT12, CNPPD1, CREM, DAZAP1, DBP, DCBLD1, DUS2, ECE1, EGFLAM, ELF2, ESRRG, FAM110B, FILIP1L, FNIP2, FOSL2, FSTL3, HDAC5, HHATL, HNRNPF, HYAL2, IDI1, INPP4B, KDM6B, LIMA1, LIMS1, LIMS2, LSP1, MAP2K6, MAPRE2, MBP, MED25, MKNK1, MRPS23, MYO1C, NFYC, NR4A1, NR4A2, OAZ1, OPA3, PACSIN3, PER1, PFKFB3, PHACTR4, PKIB, PKIG, PLCL2, PMP22, PPARGC1A, PRKAG2, PRKRIP1, PTMA, RARA, RGS3, RHOBTB2, SHE, SIPA1L3, SLC11A2, SLC29A1, SLC4A4, SPON2, SYNE1, TBC1D8, TECPR2, TGFB3, TNS1, TRIO, TRPM4, USP2, VPS37B, WDR81, ZBED8L, ZFX, ZNF462

Column: 40246_2022_399_MOESM5_ESM.xlsx-Clusters-Gene_Name
Caption: enriched in the individual promoter regions were predicted in each cluster (Fig. 4, Additional file**5**)  Additional file 5. Table S4. Clusters of co-expressed individual muscle promoters and TFs associated with the clusters. Clusters shows 21 clusters (C) of coexpressed individual promoters induced by exercise and identified by unsupervised analysis. Enriched transcription factors (TFs) show TFs with FDR <0.05 (both the binomial test and exact Fisher’s test) and adjusted fold enrichment >1.5 for both transcription factor binding site (Adj.site FE) or promoter’s sequence number (Adj.seq.FE)
Genes (1212): A2M, AAK1, ABCA5, ABCG1, ABHD16A, ABHD2, ABHD3, ABHD4, ABL1, ABLIM2, ABLIM3, ABRA, ACE, ACER3, ACKR3, ACP2, ACSL1, ACTA2, ACTB, ACTG1, ACTN1, ACTN2, ACTR3, ADA, ADAMTS1, ADAMTS4, ADAMTS9, ADGRL4, ADH1C, ADIPOR1, ADIPOR2, ADISSP, ADM, ADRA2B, ADSS2, AFAP1L1, AFF1, AFF4, AGL, AGPAT2, AKAP12, AKAP19, AKAP9, AKIRIN2, ALDH1A3, ALPK3, AMD1, AMER1, AMIGO1, ANGPT2, ANGPTL2, ANKRD1, ANKRD33B, ANKRD37, ANKRD46, ANKRD52, ANKRD9, ANXA3, AP1AR, APBB2, APCDD1, APLN, APOL2, APOLD1, AQP1, AQP3, ARF4, ARF6, ARHGAP26, ARHGAP28, ARHGAP29, ARHGEF2, ARHGEF7, ARID4A, ARID5A, ARL5B, ARPC1B, ARRDC2, ARRDC3, ARRDC4, ART1, ARVCF, ARX, ASAH1, ASAP2, ASAP3, ASB16, ASB2, ASB4, ASB5, ASS1, ASTN2, ATF1, ATF3, ATOH8, ATOSA, ATP1A1, ATP1B2, ATP1B3, ATP2B1, ATP2B4, ATP8B1, ATXN7, AVPI1, AXIN2, AZIN1, B4GALT1, BACH1, BAG3, BCAR1, BCL10, BCL6, BCL6B, BCL7A, BECN1, BHLHE40, BHLHE41, BICRA, BIN3, BMAL1, BMF, BMP2, BMP2K, BMP6, BST2, BTG2, BTG3, BZW1, C11orf96, C14orf119, C19orf12, C19orf33, C1QC, C1QTNF9, C1orf35, C2orf69, C9, CALD1, CALHM2, CARD10, CARM1, CASP7, CBFB, CCDC69, CCDC71, CCDC93, CCN1, CCN2, CCNL1, CCSAP, CCT6A, CD14, CD164, CD274, CD34, CD38, CD55, CD9, CD93, CDC37L1, CDC42EP1, CDC42EP3, CDC42EP4, CDC42SE1, CDCA7L, CDK11B, CDK4, CDKN1A, CDKN1C, CDR2, CDS2, CEBPA, CEBPB, CEBPD, CEBPZ, CECR2, CEP170B, CEP350, CEP85, CEP85L, CERK, CERS6, CES2, CFAP20, CHAC1, CHD7, CHMP1B, CHORDC1, CHST15, CHSY3, CHTOP, CIAPIN1, CIART, CIC, CISH, CKAP4, CKB, CKS2, CLCN1, CLCN4, CLCN6, CLDN5, CLIC1, CLIC4, CLIP1, CLK4, CLN8, CLTC, CNN1, CNOT12, CNOT8, CNPPD1, CNTFR, COA7, COL4A1, COQ10B, CORO1C, COTL1, COX6A1, COXFA4L2, CPEB4, CPM, CPTP, CREM, CRIM1, CRIP1, CRISPLD2, CRY1, CSF1, CSF3, CSRNP1, CSRP1, CTBP2, CTDSP2, CTR9, CTXN3, CUL9, CX3CL1, CXCL14, CXCL2, CXXC5, CYP1B1, CYP2U1, CYP51A1, DAB2, DAZAP1, DBP, DCBLD1, DCHS1, DCTN1, DDIT3, DDIT4, DDX17, DEGS1, DEPP1, DGLUCY, DHDDS, DIAPH1, DIXDC1, DLC1, DLGAP4, DLL4, DMPK, DNAJB1, DNAJB11, DNAJC27, DNAJC3, DOK7, DTNBP1, DUSP1, DUSP10, DUSP14, DUSP2, DUSP4, DUSP7, DUSP8, DYNLL1, DYNLT1, DYRK1A, DYRK1B, DYRK2, DYRK3, E2F8, ECE1, EDNRB, EEIG1, EFHD1, EFHD2, EGR1, EGR2, EGR3, EIF1B, EIF2AK3, EIF4A1, EIF5, ELF1, ELF4, ELK1, ELK3, ELN, EMP1, EMP3, EMX1, ENAH, ENG, ENTREP1, EOLA1, EP300, EPHA2, ERCC6, ERF, ERO1A, ESYT1, ESYT2, ETS2, EVA1C, EXOSC10, EXOSC3, FABP4, FABP5, FADS3, FAM107A, FAM110B, FAM131A, FAM162B, FAM20C, FAM217B, FAM43A, FBXO32, FBXW7, FCGR2A, FCGR3B, FCN3, FEM1A, FEM1B, FES, FGF6, FHL2, FHOD3, FILIP1L, FKBP4, FKBP9, FLCN, FLNA, FLNB, FLRT3, FMNL2, FMO2, FN3K, FNDC3B, FNIP2, FOS, FOSL1, FOSL2, FOXN2, FOXN3, FOXO3, FSAF1, FSCN1, FSTL3, FURIN, FZD4, FZD5, FZD7, FZD8, G0S2, GAB1, GABARAPL1, GADD45A, GADD45G, GARRE1, GATA2, GBP1, GCH1, GDNF, GEM, GEMIN7, GGNBP2, GIMAP4, GIMAP7, GIT1, GJA4, GLA, GLS, GM2A, GMNN, GNA13, GNG11, GNPDA1, GOLM2, GOLPH3, GPAT3, GPCPD1, GPIHBP1, GPR4, GRB2, GRK4, GSDME, GUCY1A1, GZF1, H2AC11, H2AC4, H2AX, H2AZ1, H2BC18, H2BC21, H4C1, H4C2, HDAC5, HDAC9, HECTD2, HES1, HES4, HES5, HEY1, HEY2, HEYL, HHATL, HIC1, HID1, HIVEP2, HLA-DMA, HLA-DMB, HLA-E, HLF, HMGB2, HMGCR, HMGXB4, HMOX1, HMOX2, HNRNPF, HNRNPU, HOXA9, HSD3B7, HSP90AA1, HSPA1A, HSPA1B, HSPA2, HSPA4L, HSPB1, HSPB7, HSPB8, HSPD1, HSPE1, HSPE1-MOB4, HSPH1, HYAL2, HYOU1, ICA1, ID1, ID2, ID3, IDH1, IDH3A, IDI1, IER2, IER5L, IFFO1, IFITM2, IFRD1, IGF2, IL1R1, IL32, IL34, IL6R, ING1, INKA2, INMT, INPP4B, INPP5D, INTS1, IP6K2, IP6K3, IQCJ-SCHIP1, IRF2BP2, IRF2BPL, IRS1, IRS2, ISG20, IST1, ITGA5, ITGA6, ITGB3, ITSN2, JARID2, JCAD, JDP2, JMJD1C, JMJD6, JMY, JUNB, JUND, KALRN, KBTBD13, KBTBD2, KBTBD6, KCNE4, KCTD12, KCTD5, KDM4A, KDM6B, KDR, KDSR, KHDC4, KIAA0232, KIAA1671, KIF13A, KIF25, KITLG, KLF13, KLF15, KLF16, KLF2, KLF3, KLF4, KLF6, KLF9, KLHL2, KLHL21, KLHL31, KLHL33, KLHL40, KMT2C, KMT2E, KPNA2, KRT18, LAMB3, LAMTOR3, LARP1, LARP4, LATS2, LBH, LBX1, LCN6, LCOR, LCORL, LCP2, LDAF1, LDB2, LDLR, LFNG, LGALSL, LGR5, LIMA1, LIMCH1, LIMS1, LIPT2, LIX1L, LMNA, LMO1, LMOD1, LMOD2, LONRF1, LONRF3, LOXL2, LPIN1, LRATD2, LRFN4, LRP1B, LRRC14B, LRRC30, LRRC32, LRRC38, LRRC59, LRRC8A, LRRC8B, LRRFIP1, LUC7L3, LUZP1, LY6E, LYSET, LYSMD3, LYVE1, LZTS2, MACIR, MACO1, MACROH2A2, MAD2L1BP, MAEA, MAF, MAFF, MAGI1, MAN2A2, MAP2K6, MAP3K11, MAP3K2, MARCHF3, MARCHF5, MARK4, MARS2, MAST4, MAT2A, MAZ, MBNL1, MBP, MCAM, MCL1, MED17, MED19, MED26, MED9, MEDAG, MEF2C, MEOX1, MESP1, METRNL, MGA, MGAT1, MGLL, MICAL2, MID1IP1, MIDEAS, MIEF2, MIGA2, MINK1, MKNK1, MLIP, MMACHC, MMP15, MNT, MOCS1, MOGAT1, MOSPD3, MPHOSPH10, MPI, MPLKIP, MPV17L2, MRM1, MRPS12, MRPS30, MRTFB, MSANTD4, MSH6, MSN, MSX1, MSX2, MT1X, MT2A, MTFP1, MTMR3, MTRFR, MTSS1, MVB12B, MX1, MXD4, MYC, MYH9, MYL5, MYL9, MYLIP, MYO10, MYO19, MYO1C, MYOG, NAB1, NAB2, NABP1, NANP, NAP1L5, NCEH1, NCOA3, NCOR2, NDUFAF4, NECTIN2, NEDD4, NEO1, NES, NEU1, NEURL1B, NFIL3, NFKBIA, NFKBIZ, NFX1, NFYA, NGFR, NHERF1, NHERF2, NHSL3, NLK, NMRK2, NNMT, NOP16, NOP2, NOSIP, NPR3, NPTX1, NR0B2, NR1D2, NR3C1, NR3C2, NR4A1, NR4A2, NR4A3, NRAP, NRP1, NSFL1C, NSMCE3, NUFIP2, NXT1, OAZ1, ODC1, OPA3, OSBPL1A, OSBPL8, OSGIN1, OTUD1, OXNAD1, PACS2, PAIP2B, PAK1IP1, PALM2AKAP2, PAM, PAQR4, PBDC1, PCNT, PCNX4, PCTP, PDCD11, PDCD4, PDE12, PDE4D, PDE7A, PDGFA, PDIK1L, PDK4, PDLIM4, PDP1, PDPN, PDZRN3, PEDS1, PEF1, PELI2, PELO, PER1, PER2, PER3, PERM1, PFKFB2, PFKFB3, PFKP, PGAM1, PGF, PHACTR2, PHC2, PHF23, PHF3, PHKG1, PHLDA1, PICALM, PIGW, PIK3C2B, PIK3IP1, PIK3R1, PIK3R2, PIK3R3, PIM1, PIM3, PINX1, PIP4P1, PIP5K1C, PITPNB, PITX2, PITX3, PKD1, PKDCC, PKIG, PKNOX2, PKP1, PLA2G15, PLA2G2A, PLAGL2, PLAUR, PLCL2, PLEKHA1, PLEKHF1, PLEKHG1, PLEKHO2, PLK2, PLK3, PLPP7, PLSCR1, PLXNA2, PMAIP1, PMP22, PNP, PNPLA8, PNRC2, POM121, PON2, PPAN, PPARGC1A, PPARGC1B, PPDPFL, PPL, PPP1R15A, PPP1R16B, PPP1R18, PPP1R3B, PPP1R9B, PPP2CA, PPP2R3A, PPP5C, PPRC1, PPTC7, PRELID1, PREX2, PRICKLE3, PRKAG2, PRKAR2B, PRKCH, PRKCQ, PRKRIP1, PROK2, PRPH2, PRR12, PRR16, PRRG1, PRSS23, PTGDR2, PTMA, PWWP2B, PWWP3B, PXDC1, PYGL, PYGO1, RAB11FIP3, RAB15, RAB20, RAB3A, RAB3IP, RAB9A, RAI1, RAI2, RALGDS, RAMP3, RARA, RASGEF1B, RASIP1, RASSF1, RASSF2, RASSF5, RASSF8, RBBP5, RBBP6, RBL1, RBM12B, RBM15, RBM20, RBM3, RBM39, RBP7, RCSD1, RDH13, REEP2, RELL1, RELT, RFX5, RGCC, RGMB, RGS2, RGS3, RHOB, RHOBTB1, RHOBTB2, RIC1, RIT1, RND3, RNF103, RNF114, RNF122, RNF125, RNF139, RNF149, RNF150, RPS6KA2, RPS6KL1, RPS8, RRAD, RRAGC, RRBP1, RRS1, RTF1, RUNX1, S100A11, S100A2, S100A8, S100A9, SAT1, SBK1, SCML1, SCO2, SDC4, SDCBP, SDHAF1, SEC14L1, SEC61A1, SEC61B, SELENOP, SEMA4C, SEPHS2, SEPTIN4, SERPINA5, SERPINB1, SERPINE1, SERPING1, SERPINH1, SERTAD1, SESN1, SETBP1, SETDB2, SETDB2-PHF11, SFPQ, SFXN1, SGK1, SGMS1, SGMS2, SGPL1, SH2B3, SH2D3C, SH3BGRL3, SH3BP5, SH3GL1, SHE, SIK2, SIN3A, SIPA1L2, SIPA1L3, SIX1, SKIL, SLBP, SLC11A2, SLC12A2, SLC16A3, SLC16A6, SLC16A9, SLC18B1, SLC19A2, SLC1A5, SLC1A7, SLC20A1, SLC22A23, SLC25A19, SLC25A25, SLC25A30, SLC25A33, SLC25A34, SLC25A5, SLC29A1, SLC2A3, SLC31A1, SLC35B4, SLC38A1, SLC38A2, SLC39A14, SLC39A7, SLC3A2, SLC45A4, SLC48A1, SLC4A4, SLC61A1, SLC66A1, SLC71A1, SLC7A5, SLCO2A1, SLCO4A1, SMAD3, SMAD6, SMAD7, SMC3, SMG1, SMIM29, SMIM3, SMPDL3A, SMTNL2, SMURF2, SNAPC2, SNCB, SNN, SNRK, SNX21, SOCS3, SOCS7, SORBS1, SOX13, SOX17, SOX18, SOX4, SOX7, SPAG7, SPEN, SPIRE1, SPNS2, SPOP, SPTSSA, SQSTM1, SREBF1, SRGN, SRPRB, SRSF3, SRXN1, SS18L1, SSH1, ST3GAL5, ST6GAL1, ST6GALNAC6, ST8SIA4, STAC3, STARD4, STC2, STIMATE, STK38L, STN1, STON2, STOX2, STX11, STX12, STX3, SUN2, SYNE1, SYNJ2, TAB1, TACC1, TAGLN, TAL2, TAMALIN, TANGO2, TAP1, TAPBPL, TBC1D8, TBX15, TBX2, TBX3, TCEAL1, TCEAL9, TCF4, TCIM, TEAD3, TEF, TEK, TENT5C, TES, TESK2, TET1, TFCP2, TFRC, TGFB3, TGFBR2, THAP4, THBD, THBS1, THEM6, TIMM22, TIMP1, TIMP3, TIMP4, TINAGL1, TJP1, TJP2, TLE2, TLR4, TM2D2, TM4SF1, TMCC3, TMEM106C, TMEM131L, TMEM138, TMEM140, TMEM171, TMEM204, TMEM41A, TMEM43, TMT1B, TNFRSF10B, TNFRSF12A, TNFRSF1A, TNFRSF1B, TNFRSF21, TNFRSF4, TNFSF10, TNFSF9, TNNI2, TNRC6C, TNS1, TOB1, TOP1, TOR3A, TP53INP2, TP63, TPCN1, TPM4, TRDN, TRIB1, TRIM25, TRIM26, TRIM27, TRIM47, TRIM63, TRIO, TRIP6, TRNT1, TRPM7, TRUB1, TSC22D2, TSC22D3, TSHZ1, TSKU, TSPAN13, TSPAN15, TSPAN7, TTYH3, TUBA1C, TUBA8, TUBB2A, TUBB4B, TUBG2, TUBGCP6, TXLNA, TXNDC11, TXNIP, TXNL4B, U2AF1L4, UACA, UAP1L1, UBALD2, UBAP2L, UBE2O, UBIAD1, UCK2, UGCG, UGDH, UNC5B, UQCC4, URGCP, URGCP-MRPS24, USF3, USP2, USP36, USP46, USPL1, VASP, VCL, VEGFA, VEGFB, VEZF1, VGLL2, VPS18, VPS37B, VSIG10, VWA1, WARS1, WBP1L, WDR37, WDR81, WNT11, WNT9A, WWC2, XBP1, XIRP1, XPO1, XPO4, YES1, YPEL2, YWHAH, YWHAQ, YWHAZ, ZBED8L, ZBTB10, ZBTB21, ZBTB43, ZBTB49, ZBTB9, ZC3H6, ZCCHC2, ZDBF2, ZEB2, ZER1, ZFAND5, ZFP3, ZFP36, ZFP64, ZFX, ZHX2, ZHX3, ZMIZ1, ZNF10, ZNF17, ZNF181, ZNF189, ZNF200, ZNF256, ZNF30, ZNF331, ZNF43, ZNF44, ZNF48, ZNF480, ZNF527, ZNF529, ZNF540, ZNF628, ZNF629, ZNF644, ZNF669, ZNF684, ZNF697, ZNF780B, ZNF791, ZNF844, ZSCAN20, ZSCAN9, ZSWIM6, ZYX

Column: 40246_2022_399_MOESM5_ESM.xlsx-Enriched_TFs-Gene_name
Genes (187): ABL1, ARX, ASCL1, ASCL2, ATF1, ATF2, ATF3, ATF4, ATF6, ATF6B, ATF7, BATF3, CDX1, CDX2, CPEB1, CREB1, CREB3, CREB3L4, CREB5, CREM, CRX, CUX1, DBP, DMRT1, DMRT3, DPF1, DPRX, DRGX, DUX4, EGR3, ESR1, ESR2, ESRRA, FOS, FOSB, FOSL1, FOSL2, FOXA1, FOXA3, FOXD2, FOXL1, FOXN2, FOXO1, FOXO3, FOXP1, GATA2, GSC, GTF2B, HDX, HEY1, HEY2, HIF1A, HLF, HNF4A, HOXC10, HOXD10, HOXD13, HSF1, HSF2, IRF3, ISX, JDP2, JUN, JUNB, JUND, KLF15, KLF3, MAF, MAX, MAZ, MEF2A, MEF2B, MEF2D, MGA, MIXL1, MSC, MYNN, NEUROD1, NFATC1, NFATC3, NFE2, NFE2L2, NFIA, NFIB, NFIL3, NFKB1, NFYA, NKX3-1, NKX3-2, NR2F1, NR4A2, NR4A3, ONECUT1, PATZ1, PAX1, PAX2, PAX5, PAX8, PAX9, PCBP1, PITX1, PITX2, PITX3, PKNOX2, POU1F1, POU2F1, POU2F2, POU3F1, POU3F2, POU3F4, POU4F3, PPARG, RAX, RELA, REPIN1, RUNX2, SALL1, SF1, SHOX2, SIX2, SIX6, SMAD5, SOX1, SOX2, SOX3, SOX5, SOX9, SP1, SP2, SP5, SRF, SRY, TBP, TBX20, TBX21, TCF12, TCF3, TEAD1, TEAD2, TEAD4, TEF, TFAP4, TGIF2LY, USF2, VEZF1, XBP1, ZBTB20, ZBTB26, ZBTB45, ZBTB46, ZBTB6, ZFP30, ZFP64, ZIC1, ZNF117, ZNF121, ZNF136, ZNF148, ZNF154, ZNF219, ZNF22, ZNF281, ZNF285, ZNF382, ZNF41, ZNF414, ZNF425, ZNF467, ZNF470, ZNF479, ZNF506, ZNF524, ZNF546, ZNF549, ZNF557, ZNF580, ZNF644, ZNF66, ZNF670, ZNF679, ZNF692, ZNF732, ZNF780A, ZNF789, ZNF799, ZNF91, ZSCAN16

Column: 40246_2022_399_MOESM5_ESM.xlsx-Enriched_TFs-Gene_ID
Genes (185): ABL1, ARX, ASCL1, ASCL2, ATF1, ATF2, ATF3, ATF4, ATF6, ATF6B, ATF7, BATF3, CDX1, CDX2, CPEB1, CREB1, CREB3, CREB3L4, CREB5, CREM, CRX, CUX1, DBP, DMRT1, DMRT3, DPF1, DPRX, DRGX, DUX4, EGR3, ESR1, ESR2, ESRRA, FOS, FOSB, FOSL1, FOSL2, FOXA1, FOXA3, FOXD2, FOXL1, FOXN2, FOXO1, FOXO3, FOXP1, GATA2, GSC, GTF2B, HDX, HEY1, HEY2, HIF1A, HLF, HNF4A, HOXC10, HOXD10, HOXD13, HSF1, HSF2, IRF3, ISX, JDP2, JUN, JUNB, JUND, KLF15, KLF3, MAF, MAX, MAZ, MEF2A, MEF2D, MGA, MIXL1, MSC, MYNN, NEUROD1, NFATC1, NFATC3, NFE2, NFE2L2, NFIA, NFIB, NFIL3, NFKB1, NFYA, NKX3-1, NKX3-2, NR2F1, NR4A2, NR4A3, ONECUT1, PATZ1, PAX1, PAX2, PAX5, PAX8, PAX9, PCBP1, PITX1, PITX2, PITX3, PKNOX2, POU1F1, POU2F1, POU2F2, POU3F1, POU3F2, POU3F4, POU4F3, PPARG, RAX, RELA, REPIN1, RUNX2, SALL1, SF1, SHOX2, SIX2, SIX6, SMAD5, SOX1, SOX2, SOX3, SOX5, SOX9, SP1, SP2, SP5, SRF, SRY, TBP, TBX20, TBX21, TCF12, TCF3, TEAD1, TEAD2, TEAD4, TEF, TFAP4, TGIF2LY, USF2, VEZF1, XBP1, ZBTB20, ZBTB26, ZBTB45, ZBTB46, ZBTB6, ZFP30, ZFP64, ZIC1, ZNF121, ZNF136, ZNF148, ZNF154, ZNF219, ZNF22, ZNF281, ZNF285, ZNF382, ZNF41, ZNF414, ZNF425, ZNF467, ZNF470, ZNF479, ZNF506, ZNF524, ZNF546, ZNF549, ZNF557, ZNF580, ZNF644, ZNF66, ZNF670, ZNF679, ZNF692, ZNF732, ZNF780A, ZNF789, ZNF799, ZNF91, ZSCAN16
